Paper: PMC10556143
Source: Rummagene, which extracts columns of genes from supplementary tables. Genes are given as human symbols even where the study used another organism, and not in the table's order.

Column: 41467_2023_41895_MOESM6_ESM.xlsx-Supplementary_Fig_6-Supplementary_Fig_6b
Caption: Source data
Genes (988): ABCF1, ACAA2, ACADM, ACADVL, ACAT1, ACBD3, ACLY, ACO1, ACO2, ACOT7, ACSL3, ACSL4, ACTB, ACTC1, ACTN1, ACTN4, ACTR1A, ACTR2, ACTR3, ADGRF5, ADH5, ADISSP, ADK, ADPRS, ADSL, ADSS2, AGK, AGPS, AHCY, AHNAK, AIFM1, AIP, AK1, AK2, AK4, AKR1B1, AKR1C3, AKR7A2, ALB, ALCAM, ALDH18A1, ALDH1A1, ALDH2, ALDH7A1, ALDH9A1, ALDOA, ALYREF, ANP32A, ANXA1, ANXA2, ANXA3, ANXA4, ANXA5, ANXA6, ANXA7, AP2B1, AP2M1, AP3D1, APEX1, API5, APMAP, APOB, ARCN1, ARF1, ARF4, ARF6, ARHGDIA, ARIH1, ARPC2, ARPC3, ARPC4, ARPC5, ARPC5L, ASNS, ATAD1, ATIC, ATL3, ATP1A1, ATP1B1, ATP2A2, ATP2B1, ATP5F1A, ATP5F1B, ATP5F1C, ATP5ME, ATP5MG, ATP5PB, ATP5PD, ATP5PF, ATP5PO, ATP6V1B2, BANF1, BASP1, BCAP31, BLVRB, BSG, BTF3, BUB3, C11orf68, C1QBP, C4B, CACYBP, CAD, CALB2, CALD1, CALM3, CALR, CALU, CANX, CAP1, CAPG, CAPN1, CAPN2, CAPNS1, CAPRIN1, CAPZA1, CAPZB, CARM1, CARS1, CAST, CAT, CBR1, CBX3, CCT2, CCT3, CCT4, CCT5, CCT6A, CCT7, CCT8, CD2AP, CD44, CD74, CDC37, CDK1, CDV3, CERS2, CFL1, CHLSN, CIRBP, CKAP4, CKAP5, CKB, CLIC1, CLIC4, CLPTM1, CLTA, CLTC, CLU, CMPK1, CNDP2, CNN2, CNN3, COLGALT1, COPA, COPB1, COPE, COPG1, COPS4, CORO1B, CORO1C, CORO7-PAM16, COTL1, COX4I1, COX5A, COX5B, COX6C, CPD, CPNE1, CPNE3, CPOX, CPSF7, CRKL, CS, CSDE1, CSE1L, CSRP1, CSTB, CTNNA1, CTPS1, CTSB, CTSD, CTSZ, CTTN, CUL4B, CYB5B, CYB5R3, CYC1, CYFIP1, CZIB, DARS1, DBI, DBNL, DCD, DCTN2, DDAH1, DDB1, DDOST, DDX19A, DDX39B, DDX3X, DDX5, DECR1, DEK, DHX15, DHX9, DIAPH1, DLD, DNAJB1, DNAJB11, DNAJC19, DNAJC8, DNM1L, DNM2, DPM1, DPP9, DPYSL2, DSG1, DSP, DTYMK, DUSP3, DUT, DYNC1H1, DYNC1I2, ECE1, ECHS1, ECI1, ECI2, ECPAS, EEF1A1, EEF1B2, EEF1D, EEF1G, EEF2, EFHD2, EFTUD2, EHD1, EIF1AX, EIF2S1, EIF2S2, EIF2S3, EIF3A, EIF3B, EIF3C, EIF3D, EIF3F, EIF3G, EIF3I, EIF3L, EIF4A1, EIF4A3, EIF4B, EIF4E, EIF4G1, EIF4G2, EIF4H, EIF5, EIF5A, EIF5B, EIF6, ELAVL1, ELOB, ELOC, ENO1, EPHX1, EPRS1, EPS8L2, ERAP1, ERH, ERO1A, ERP29, ERP44, ESYT1, ESYT2, ETFB, EWSR1, EZR, FAM3C, FAM50A, FARSA, FARSB, FASN, FAU, FBL, FEN1, FH, FKBP1A, FKBP2, FKBP3, FKBP4, FLG2, FLNA, FLNB, FLNC, FN1, FUBP1, FUBP3, FUS, FXR1, G3BP1, G3BP2, G6PD, GALNT7, GANAB, GAPDH, GART, GBE1, GCLM, GCN1, GDI1, GDI2, GGCT, GIPC1, GLO1, GLOD4, GLRX3, GLS, GLUD1, GMFB, GMPS, GNA11, GNAI2, GNB2, GOT2, GPD2, GPI, GRB2, GRPEL1, GSN, GSS, GSTM3, GSTO1, GSTP1, GTF2I, H1-2, H2AC14, H2AC20, H2BC14, H3-3B, H4C1, HADH, HADHA, HADHB, HARS1, HBA1, HDAC6, HDGF, HDLBP, HEBP1, HIBADH, HINT1, HK1, HLA-A, HLA-B, HLA-C, HLA-DRA, HLA-DRB1, HLA-G, HMGA1, HMGB1, HMGB2, HMOX2, HNRNPA0, HNRNPA1, HNRNPA2B1, HNRNPA3, HNRNPAB, HNRNPC, HNRNPD, HNRNPDL, HNRNPF, HNRNPH1, HNRNPH3, HNRNPK, HNRNPL, HNRNPM, HNRNPU, HNRNPUL1, HPCAL1, HPRT1, HRNR, HSD17B10, HSD17B12, HSD17B4, HSD3B2, HSP90AA1, HSP90AB1, HSP90B1, HSPA1B, HSPA4, HSPA5, HSPA8, HSPA9, HSPB1, HSPD1, HSPE1, HSPH1, HUWE1, HYOU1, IARS1, IARS2, ICAM1, IDH1, IDH2, ILF2, ILF3, IMMT, IMPDH2, IPO5, IPO9, IQGAP1, IRF2BP2, ISG15, ITGA2, ITGA3, ITGA6, ITGB1, ITIH2, JPT1, KARS1, KHDRBS1, KHSRP, KIF27, KIFBP, KPNA2, KPNB1, KRT1, KRT10, KRT14, KRT16, KRT18, KRT19, KRT2, KRT5, KRT6A, KRT7, KRT8, KRT9, LACTB, LAP3, LARS1, LASP1, LBR, LDHA, LDHB, LETM1, LGALS1, LGALS3, LIMA1, LIN7C, LMAN1, LMAN2, LMNA, LONP1, LRPAP1, LRPPRC, LRRC59, LSM3, LTA4H, M6PR, MANF, MAP1B, MAP2K2, MAP4, MAPK14, MAPRE1, MARCKS, MAT2A, MAT2B, MATR3, MCAM, MCFD2, MCM3, MCM7, MCMBP, MCTS1, MDH1, MDH2, MIF, MIX23, MKI67, MLEC, MMGT1, MRPL11, MSN, MTDH, MTHFD1, MVP, MYDGF, MYH6, MYH9, MYL12A, MYL6, MYO1C, MYOF, NAA50, NACA, NADK2, NAMPT, NANS, NAP1L1, NARS1, NCEH1, NCLN, NDC80, NDRG1, NDUFAF2, NHERF1, NIBAN2, NIT2, NME1, NME2, NNMT, NNT, NOMO2, NONO, NPEPPS, NPM1, NSFL1C, NSUN2, NUCB1, NUCB2, NUCKS1, NUCLEOLIN, NUDC, NUDT2, NUDT21, NUP153, NUTF2, OAT, OCIAD1, OGDH, OLA1, OTUB1, OXSR1, P4HA1, P4HB, PA2G4, PABPC1, PABPC4, PACSIN2, PAFAH1B2, PAFAH1B3, PAICS, PAK2, PALLD, PALM2AKAP2, PARK7, PARP1, PARVA, PBK, PC, PCBP2, PCMT1, PCNA, PCYT1A, PDAP1, PDCD10, PDCD5, PDCD6IP, PDE12, PDHA1, PDHB, PDIA3, PDIA4, PDIA6, PDLIM5, PDXK, PEBP1, PFAS, PFDN1, PFDN2, PFDN5, PFDN6, PFKL, PFKP, PFN1, PGAM1, PGD, PGK1, PGLS, PGM1, PGM2, PGRMC2, PHB1, PHB2, PHF6, PICALM, PIN1, PIN4, PITPNB, PITRM1, PKM, PLEC, PLIN3, PLOD1, PLOD2, PLOD3, PLS3, PNP, POFUT1, POLE3, PPA1, PPA2, PPIA, PPIB, PPIF, PPP1CA, PPP1CC, PPP2R1A, PPP5C, PRDX1, PRDX2, PRDX3, PRDX5, PRDX6, PRKACA, PRKCSH, PRKDC, PRMT1, PRMT5, PRPS1, PRPS2, PRSS1, PRSS3, PSAT1, PSMA1, PSMA3, PSMA4, PSMA5, PSMA6, PSMA7, PSMB1, PSMB2, PSMB4, PSMB5, PSMB6, PSMB8, PSMC1, PSMC2, PSMC3, PSMC4, PSMC5, PSMC6, PSMD1, PSMD11, PSMD12, PSMD13, PSMD2, PSMD3, PSMD5, PSMD6, PSMD7, PSMD8, PSME1, PSME2, PSME3, PTBP1, PTMA, PTPA, PTPN1, PUF60, PYCR1, PYCR2, PYGB, RAB10, RAB11B, RAB11FIP5, RAB18, RAB1B, RAB2A, RAB34, RAB5C, RAB6A, RAB7A, RAC1, RAC2, RACK1, RAD23A, RAD23B, RALA, RAN, RANBP1, RAPH1, RARS1, RBBP7, RBM12, RBM14, RBM3, RBM8A, RCC1, RCC2, RCN1, RDH11, RDX, REXO2, RGS10, RHOA, RNH1, RPA2, RPA3, RPL10, RPL10A, RPL11, RPL12, RPL13, RPL13A, RPL14, RPL15, RPL17, RPL18, RPL18A, RPL19, RPL21, RPL22, RPL23, RPL23A, RPL24, RPL26, RPL27, RPL27A, RPL28, RPL29, RPL3, RPL31, RPL32, RPL35, RPL35A, RPL36, RPL37A, RPL38, RPL4, RPL5, RPL6, RPL7, RPL7A, RPL8, RPL9, RPLP0, RPLP2, RPN1, RPN2, RPS10, RPS11, RPS13, RPS14, RPS15, RPS15A, RPS16, RPS17, RPS18, RPS19, RPS2, RPS20, RPS21, RPS23, RPS24, RPS25, RPS27, RPS27A, RPS28, RPS29, RPS3, RPS3A, RPS4X, RPS5, RPS6, RPS7, RPS8, RPS9, RPSA, RRBP1, RTCB, RTN4, RUVBL2, S100A4, S100A6, S100A9, S100P, SAE1, SAMHD1, SAR1A, SBDS, SCCPDH, SCFD1, SCO1, SCP2, SDF2, SDF2L1, SDHA, SEC22B, SEC23A, SEC31A, SEPTIN11, SEPTIN7, SEPTIN9, SERBP1, SERPINB1, SERPINB7, SERPINB9, SERPINH1, SET, SF1, SF3A1, SF3B2, SF3B3, SFN, SFPQ, SFXN1, SFXN3, SGTA, SH3BGRL3, SH3GLB1, SH3KBP1, SHMT2, SKP1, SLC16A3, SLC1A5, SLC25A1, SLC25A11, SLC25A22, SLC25A24, SLC25A3, SLC25A4, SLC25A6, SLC2A1, SLC3A2, SLIRP, SMC4, SMS, SND1, SNRPA, SNRPD1, SNX2, SNX3, SOAT1, SOD2, SPART, SPATS2L, SPCS2, SPTBN1, SQSTM1, SRI, SRM, SRP14, SRP54, SRP68, SRP9, SRPK1, SRPRB, SRSF3, SSB, SSBP1, SSR1, SSR4, SSRP1, ST13, STAT3, STAU1, STIP1, STK26, STMN1, STMN2, STOML2, STRAP, STT3A, STXBP2, SUB1, SUCLG1, SUMF2, SUPT16H, SYNCRIP, TAF15, TAGLN2, TALDO1, TAP2, TAPBP, TARDBP, TARS1, TBCA, TBCE, TCERG1, TCP1, TES, TFAM, TFG, TFRC, TGM2, THBS1, TIMM13, TIMM44, TIMM8B, TIMM9, TKT, TLN1, TMBIM1, TMED10, TMED4, TMED5, TMED7, TMED9, TMEM43, TMOD3, TMPO, TMSB4X, TMX1, TNPO1, TOMM40, TOMM70, TOP1, TOP2A, TOR1AIP1, TOR1AIP2, TPD52L2, TPI1, TPM3, TPM4, TPT1, TRAM1, TRAP1, TRIM21, TRIM28, TRIP10, TRMT112, TTLL12, TTR, TUBA1B, TUBB, TUBB2A, TUBB4B, TUFM, TWF1, TWF2, TXLNA, TXN, TXNDC12, TXNDC5, TXNDC9, TXNL1, TXNRD1, U2AF2, UBA1, UBA6, UBAP2L, UBE2C, UBE2N, UBE2V1, UBQLN1, UCHL3, UGDH, UGP2, UPF1, UPP1, UQCR10, UQCRB, UQCRC1, UQCRC2, UQCRQ, USO1, USP14, VAMP3, VAMP8, VAPA, VAT1, VCL, VCP, VDAC1, VDAC2, VIM, VPS26A, VPS29, WARS1, WBP2, WDR1, XPO1, XPO5, XRCC5, XRCC6, YAP1, YBX1, YKT6, YWHAB, YWHAE, YWHAG, YWHAQ, YWHAZ, ZMPSTE24, ZYX
